Paper: PMC6084857
Source: Rummagene, which extracts columns of genes from supplementary tables. Genes are given as human symbols even where the study used another organism, and not in the table's order.

Column: pone.0201041.s008.xlsx-Tabelle1-Gene
Caption: 6 compound heterozygous variants in 7 genes of unknown significance (GUS) in 7 individuals (**S8 Table**)  Overview of variants identified in GUS with plausible mode of inheritance.(XLSX)  Click here for additional data file
Genes (7): NSD2 SV2B ADRA2A MBD1 GRPR MDN1 PIF1

Column: pone.0201041.s007.xlsx-Tabelle1-Gene
Caption: compatible with the patients’ phenotype but without any detectable changes on the second allele (**S7 Table**)  Overview of variants of unknown significance in genes causing autosomal recessive disorders that were regarded as possibly related to the patients’ phenotype but with only one variant identified in each gene in each patient.(XLSX)  Click here for additional data file
Genes (12): PHKB CEP152 NUBPL WDR62 LAMA2 RELN GLDC NEB POMT2 ALDH5A1 PC MCPH1

Column: pone.0201041.s006.xlsx-Tabelle1-Gene
Caption: heterozygous for two VUS in COL6A3 and another patient carried biallelic VUS in CPS21 (**S6 Table**)  Overview of variants of unknown significance in genes associated with the patients’ phenotype.Included are both heterozygous variants in genes related to autosomal dominant disorders or X-linked disorders as well as compound-heterozygous variants in genes related to autosomal recessive disorders. Evaluation according to ACMG criteria ranges from likely benign to likely pathogenic but all variants were considered as VUS in a clinical context. Variants that could be reclassified as (likely) benign are listed separately.(XLSX)  Click here for additional data file
Genes (13): COL6A3 HERC2 FLNA MECP2 SCN8A PRODH NLGN4X COL9A2 FOXG1 KIF1A PTCHD1 ALG13 CPS1

Column: pone.0201041.s001.xlsx-Tabelle1-Gene
Caption: 21.40% - 38.54%. Additional clinical features and proposed clinical tentative diagnoses are summarized in **S1 Table**  Evaluation of variants regarded as causative mutations (Table 1) according to ACMG criteria.(XLSX)  Click here for additional data file
Genes (33): COL4A1 PRPS1 ACTG1 GALNS PMM2 MECP2 DLG3 PSAT1 ATRX SLC6A8 TBL1XR1 CHD8 FOXP1 ADNP POGZ SOX2 SYNGAP1 MED13L ADAMTSL2 ADAR RARS2 KMT2D TUBB3 ARID1B AKT3 TCF4 MAN2B1 IQCB1 SHANK3 DYRK1A CACNA1D NF1 SATB2

Column: pone.0201041.s009.xlsx-Tabelle1-Gene
Caption: Evaluation of variants regarded as secondary findings according to ACMG criteria.(XLSX)  Click here for additional data file
Genes (7): ANK2 RET SDHA MUTYH MLH1 MYH7 CHEK2

Column: pone.0201041.s005.xlsx-Tabelle1-Gene
Caption: / 106, CI 8.65% to 22.16% where identified as carriers for autosomal recessive disorders (**S5 Table**)  Overview of secondary findings that were regarded as a carrier status for autosomal recessive disorders.(XLSX)  Click here for additional data file
Genes (16): FANCI CFTR GNPTAB DHCR7 CC2D2A COLQ PROP1 GBE1 GRM1 SMPD1 DARS2 GJC2 ABAT MTR PAH ALDH5A1
